Gene lists read by software from the paper's tables and supplementary files (Rummagene). Names were converted to human gene symbols, whatever the organism studied; row order is not kept.

Genes (5): IDH2, ME1, ME2, MTHFD1, NNT
Column: v1.xml-Table_1-Sun

Genes (6): H6PD, IDH2, ME1, ME2, MTHFD1, NNT
Column: v1.xml-Table_1-TCGA; v1.xml-Table_1-Murat; v1.xml-Table_1-Shai

Paper: PMC5726266
